Source: Rummagene, which extracts columns of genes from supplementary tables. Genes are given as human symbols even where the study used another organism, and not in the table's order.

Genes (14): ACP5, CD44, CD68, CTSK, HMOX1, MAP1LC3A, MMP9, NQO1, NT5E, PIK3C3, SOD1, SOD2, STOM, THY1
Column: 41467_2025_60032_MOESM1_ESM.pdf-5-Antibody

Paper: PMC12214925
